Paper: PMC12164305
Source: Rummagene, which extracts columns of genes from supplementary tables. Genes are given as human symbols even where the study used another organism, and not in the table's order.

Column: fvets-12-1544321.nxml-Table_1-Gene
Genes (6): NGEF PLD1 TBC1D22A GHR TBC1D1 ARL15

Column: fvets-12-1544321.nxml-Table_2-Gene
Genes (10): GPC6 FTO PCDHAC2 CCDC85C PSD3 SLC36A4 EFNA5 STK3 PALLD RFTN1

Column: fvets-12-1544321.nxml-Table_3-Gene
Genes (7): ESRRG GLG1 GPC6 STK3 ENOX1 VWA8 GRM4

Column: Table_2.xlsx-Sheet1-Unnamed_12
Genes (267): BCAR3 METTL24 CPQ CEP350 FGF2 ILRUN DNAH14 GHR COL5A1 TDP1 RABGEF1 CC2D2B CLSTN2 STOX2 MRPS15 MTUS2 HECW1 TMPRSS2 RNF114 DGKI CDKN1B SDCCAG8 STK32B PEAK1 MFHAS1 ATXN1 CHRND MTSS1 CWF19L2 CELSR1 CHRNG CCM2 SPAG16 CDH12 CCDC3 TRPM2 WNT11 CPB2 NMUR1 GTF2IRD1 ZNF658 EFHD1 RELL1 DRC8 CARS1 ARL15 CRLF3 CD247 DPYD SLC39A8 TRPM8 PRSS56 PID1 TEFM GPHN C6 ZNF644 ATP8A2 KIF26B CERK TRIM35 BTAF1 TRIP12 TENM3 BDH1 PGM2 RCSD1 FNDC3B ATRNL1 FIBCD1 APOB SFT2D2 MTRF1 LRRC1 PLD5 CAPN7 TTC7B ZNF322 MAST2 TOR1AIP1 DIS3L2 BMP7 RFTN1 RIN3 QSOX1 ABLIM1 GALNS MCM4 ZDHHC4 PARD3 CERS6 GRM5 SPIDR EEFSEC RBMS3 PYROXD2 SLC37A3 PLCD4 DRC11 UBASH3A GDPD5 FOXN3 FSTL4 RAB27A PRKDC SNX7 MCPH1 ARL14EP USP35 PTPRT CAMK1D POPDC1 FGGY ATP2C1 SORBS1 MYO7A FBXO36 POU2F1 GAP43 MPDZ MCM3 SMC1B CFAP96 PREX1 PPIC GSG1 ERAP1 TSPEAR FLT1 ARHGEF26 TBC1D8 GPA33 PRORP NPAS3 HEPHL1 CUX1 RPTOR MAN1A2 CDH13 TEF NDFIP1 ZMIZ1 PDE9A TENM4 SVEP1 NGEF RAD51B MRTFB DLG2 TCF20 PLPP4 AVEN EIF4E2 GPC6 PDE3A RAB3GAP2 HS6ST3 TMPRSS3 SNAP23 PANK1 FRY PTER CBFA2T3 HCN1 EFHB ECT2L NBAS PARD3B PRDM11 SGPP2 ANGPT2 HIPK2 RELN PPM1H TCERG1L PPFIA4 PALS2 TWF1 XRRA1 AGAP1 VOPP1 PARVB CUBN INPP5D UBR1 ABCA13 CCSER1 PLCL2 PLD1 F5 LURAP1L SPHKAP PAXIP1 NFIA DCLK1 KCNH8 COG1 PAMR1 SAXO1 GAB2 RHOBTB3 CEL TBX19 COL4A3 PLA2G4D USB1 CHST8 MYO5B LAMA5 RHOT1 FBXL2 ACBD6 TPR PPP2R3C FRYL PALM2AKAP2 OSTN KATNIP PEX7 ANXA13 FOXP1 DGKB ASPA KIF14 BRINP3 AGBL1 SLC25A25 C3orf70 GSN SHQ1 SLC15A3 PKHD1 WDR76 UCK2 GALNT17 EDNRB SALL4 ZC3H7B NUDT6 TBC1D22A ATP10B FNBP1L SHCBP1 EXPH5 ARL5A ADCY10 RGS7 MYLK3 TRAPPC9 ADAMTS14 ADGRB3 DCC CCNY TBC1D1 MYO3B EIF2B3 DNER PRKN BBS9 SFMBT2 ARSB CFAP299 ATP6V0D2 CAMK2D ADCK1 TPST1 STYXL2

Column: Table_3.xlsx-Sheet1-Unnamed_12
Genes (532): RXFP1 ARMC2 WDR11 CACNA2D1 KCTD12 LUZP2 RAP1GDS1 NUP107 FBXO5 DSCAM AK7 PTPRQ UNC45B GRM3 DPYD HHAT NCAPG2 PROX1 SCFD2 PPIP5K2 GALNTL6 AP2B1 SPTBN1 ANKRD31 CAP2 SPTB SLIT1 DEGS2 BMP5 KCNJ6 KCTD3 MRPS14 FBXL18 PSD3 ZFR2 TSPO ABCG5 MPZL3 ARSG CHRNA3 SCEL MPZL1 CD3E GPATCH2 CHSY3 MRC1 TMEM219 EFHB MYO1D STAT5A ZCCHC4 MARCHF8 GRIA2 ACOD1 ADCY7 TBXAS1 GRIK2 ACOX3 SLC24A3 HAAO ZNF536 GPC6 CKAP4 TJP3 STK3 CYTH4 NPAS3 CFDP1 ITFG1 USP25 NKAIN2 PCDH9 RALGPS2 DNAH8 WIPF3 TRPV5 PP2D1 IQUB CYTH3 SGCZ SLC35E3 FAH NECTIN4 G6PC3 AADAC RPTOR COP1 RUFY4 SFXN2 COL6A5 FBXL7 TRIM71 PARD3 NEBL FBXL4 LRP2 HLF TNFRSF21 CDKL3 PTPN6 TBC1D5 LIX1 CDH8 MYO7A KCNK5 XKR4 LRCH1 PPFIBP2 GLB1 TRPM2 PCDHA13 TECPR1 CA8 ZC3HAV1 GTF2B SMYD3 RAB5A BAIAP2L1 HPSE2 CTNNA1 C12orf57 PIK3R6 APOH KHDRBS2 KITLG ANKRD16 HEATR6 MOCOS WHRN MTX2 DTL AS3MT SLCO3A1 HNF1B RANGAP1 AP1G1 OSBPL10 MAML3 LRP1B TTC32 C14orf132 ANKS1B VPS52 RASL10B NIF3L1 TSPEAR INPP4B KPNA4 ROR1 KCNH1 FAM3C CEP250 URI1 PARD3B WNT16 WWOX RASGRF2 TM9SF3 DGKI PTPRT MKNK1 SEC24B SLC36A4 KLHL30 CLVS1 EFCAB5 RAB32 SLC7A13 DNAI4 MARK1 KYAT3 RNASEH2B SPACA3 BRINP3 ADGRG6 EIF3F ARHGAP23 ADAMTS19 RPS6KC1 VNN1 EPX ZMIZ1 PHF21A AIF1L PTPN13 RABEP1 CENPN NDFIP2 PLA2G4A GLE1 KCNU1 HS6ST3 AADACL2 PALLD MCTP1 ME3 WDFY2 CPS1 PDE11A VAV2 AGAP1 DOK5 GPC5 KCNK10 TAF3 NCKAP5 FBXL17 VWF ZNF704 EIF2AK1 DAW1 PRR5L DTNA MAP9 KCNJ16 DOCK8 FAM135B AUTS2 RAB21 SCN8A MAGI2 PPHLN1 KCND2 PADI3 NEB SORBS1 RASAL2 PTPN3 PTPMT1 P4HA3 CWH43 ADGRV1 DNAH5 MSI2 KLHL1 PHAF1 WIF1 CACHD1 HACL1 ABTB2 CNIH3 PRKCE MYO1A ANKRD44 RFTN1 SYT7 TMEM212 CCDC171 PDE4B COLGALT2 KAT2B ADGB C1orf185 ZBTB7A PCDHAC2 CPQ CEP112 UCK2 PPP1R12A CASP8 DNAJC6 BAIAP2 FNDC8 BMPR1B LDB2 NPEPPS NME7 CDIPT IQSEC3 PLCL2 MAP3K5 RABGAP1L SH3PXD2B NAV3 ARRDC3 PLPP4 SLC16A7 MRAP2 ASIC2 SFMBT2 GLG1 TCAF1 FAM177B NR1D2 HIVEP1 FOXN3 LNPEP PTCHD4 SYT14 TANGO6 CFAP77 SCAMP1 BORCS7 MAD1L1 LRRC1 BARHL2 CELF1 NDST4 SLC10A6 CBX1 CTBS HEATR1 SLC23A2 DDX31 FOXM1 IL20RA SLF1 NEO1 NFATC2 C12orf56 COL21A1 ITGA2B ADCY10 MYH9 DLG2 ZNF451 APOB ANKFN1 LMTK2 CRTAP SIL1 PRKAG2 DCHS2 MPPED2 PIK3C2G TENM4 EML1 RGL1 ROR2 ZSWIM6 PTPRN2 PEX7 ATXN10 EFNA5 SERPINH1 PLD1 MOB3C RAP1B PLEKHH2 TPK1 BCL11B CCDC85C NIPA2 AGO2 PMS2 S100A5 CCBE1 SEL1L3 TTC8 BRINP2 RFFL KCNB2 SHISAL1 KCTD13 MGAM2 EXD2 DNAH7 SOST MVP AATF RAPGEF4 CSMD3 RBMS3 SUCLA2 PRICKLE2 METAP1 TSN MND1 ZNHIT2 PRKCA PRIMPOL ITPR2 PREX2 FNDC3A KCNH4 CDKAL1 MYLK3 KCNS3 CALB2 PAX5 PID1 TMED7 DCC TTC27 STRN3 AP4S1 RASA3 TNRC6B ELF1 ESRRG TNN NLE1 PTER ZBTB10 MRM1 KCNH8 ACSS1 SLAIN1 TMCC3 PIAS4 TRRAP CDADC1 SCUBE1 QSOX1 AGPS PALM2AKAP2 CAMKMT GAS7 C8orf34 BAG4 UQCC1 CACNA1C VWA8 MMD NSUN3 DUSP3 NETO2 RBKS SV2A ARSK DLC1 TNR FAM184B RFX4 RNF182 PDAP1 ODC1 STX8 EML6 MSH3 CCDC180 TSEN15 CPM ADAMTS18 BTD TSPAN9 DBT PRLR PTPRG TMEM101 GRIP1 MBOAT1 SYT9 ZNF385D CLSPN TTLL12 LNPK NEK10 ZHX2 KDM4A PPM1L MAP3K19 MAPKAP1 GFOD1 VPS13D ELAC2 PRIM2 PBX3 ZBTB16 MAGI1 RPN2 CPXM2 MACC1 LAMC1 COL6A6 ADAM12 DENND1A FHIT MLIP MMP2 SPRYD7 ADD2 TMEM255B DENND4A STOX2 SVOPL NALCN FAM168B ADGRA3 HGF TRABD2B ECHDC2 ELL2 HTR2A TM7SF2 ASL PHKB ITGBL1 STK4 IGSF9 CA10 HSBP1 ZC3HAV1L SYT1 PLEKHM3 WDR70 LHFPL3 ADGRF1 STIM1 RIC8B KCNS1 RFWD3 STRADB SMG6 TBC1D22A CATSPERE RASGRP3 CUL4A HDAC5 ADAT1 BUD31 CBLB CALD1 PLCG2 DTNBP1 E2F6 PAQR8 SPOCK1 GPT2 PDE1C DST ATP6V0D2 EDNRB TRIM9 FTO SLC35F3 KATNIP TRPC7 MSRB3 LTBP1 LIN7A WDR35

Column: Table_4.xlsx-Sheet1-Unnamed_12
Genes (539): NR1D2 PID1 TMEM150C SYT7 ADAMTS14 MTCH1 ATP7B SORCS2 CHSY3 ZFYVE9 TMEM144 DTNBP1 TMEM178B PTPRQ WFDC10A PTPRK SNPH STIM1 KAT2B PTPN4 LPIN1 SLC25A25 RXFP1 ENO4 EDIL3 SUGCT RARA SPAG17 RALGPS1 IGSF9 FBXL17 CLCN6 MTRF1L TRAPPC11 OSBPL10 GRK5 ABCG1 MAP9 LARS1 LRCH1 PRKCA CELF4 SPHKAP TEF PRR5L COLEC10 ZHX2 ADAM12 SLC34A2 LOXHD1 HDAC5 DHRS11 DST PARD3 NBAS DGKD PALD1 FAM163A PALM2AKAP2 DDX31 MALRD1 MEGF10 EFHB ABLIM2 RASL10B ARAP1 KCTD3 HAAO TTLL1 PHACTR1 PTPN13 BAZ1B TMEM219 RNASEH2B EXOC2 SYBU KIF13A CFDP1 SYNE2 ZSWIM5 GAS2L2 MTMR4 MPP7 ZNF423 PPID RAB44 MARCHF11 DNAAF4 TRIM71 DOP1B COL11A1 ODC1 AUTS2 PRIMPOL CPQ ATP1A2 PTGES2 PITPNC1 RASGRF2 PTCHD4 PHF21B RFTN1 FNIP2 AATF SLC26A8 UQCC1 SMUG1 NDFIP2 GRHL1 ARRDC3 SLAIN1 HBEGF MACC1 KCNH8 PPM1L SULF2 GALNTL6 MBP SCFD2 MRM1 PAM STIM2 HTR2A TGIF2 SHISA9 BCL7B ZDHHC7 DERL1 RCBTB2 MYO1D MYO3B ANKRD44 PCDHA3 PDCD6IP ARMC10 PTDSS1 RBMS3 RCSD1 CHRNA5 SRBD1 PLB1 DHX57 DNER DCLK1 SP3 ADARB1 KCNIP1 CRTAC1 IGSF21 SLC23A2 GBA3 UNC45B AGTPBP1 PDE1C IQGAP2 CPNE5 KCNH4 STK24 MYO18A LIMA1 VIT DCLK2 EVI5 WDR11 GSE1 ARPC1B BUD31 EFCAB11 HSF5 CYTH4 RABGAP1L CPEB2 ARHGAP24 CASP3 FOXO1 ELF1 NME7 GAB2 FBXO32 ASIC2 MTERF3 NSRP1 TMC7 SH3BP5 GALNT14 CD9 GPATCH2 HNF4G CAP2 SPACA3 MAPKAP1 KCNJ16 CDK15 MAT1A TSPAN11 SOHLH2 NID1 DDX52 PTCD1 PEX7 CCDC25 VWA8 B3GALNT1 TOX3 ATP12A ZFHX3 SLIT1 CEP250 NEK10 PHTF1 RASAL2 ZBP1 MTRF1 ADAMTS18 PTPRM CCSER2 KCNQ1 PTPRT PLCL2 PFDN1 ACAP1 GRM4 FKBP5 PRKG2 GRIK2 ATP2C1 VEGFC RNF144A GRID2 NLRC5 CRB1 NUDT3 BTD LTBP1 PARD3B AP2B1 KCTD13 AGAP1 TMEM163 ATP6V0A4 SPRED2 FAM124A EFL1 CYTH3 THSD7A FOXN3 TANC2 SNX7 GPR68 NCAM2 RBM38 NT5C1B ASTN2 DNAH14 CAMKMT AGL PDGFRA SUSD5 BCAR3 DLGAP4 CHMP7 DOCK5 TNN LIMCH1 NALCN MAPK10 PI16 CACUL1 SCEL LRFN2 TEK NEK11 ROR1 USP25 COP1 DPYD FER ENOX1 FRYL GTF2B STYXL1 ARRB1 DIS3L2 ABCD3 ZMAT2 RANGAP1 XKR4 DOC2B CALB2 MGMT MARK1 PTGS2 E2F6 TGFBR3 YTHDC2 NUP214 DNAH8 IST1 QSOX1 STX3 JAZF1 BIRC6 RALGPS2 SLC1A6 ZNF536 PDAP1 CCPG1 IRF2 FOXM1 CPVL MYCBP2 LAMB3 FAM13A CAMK1D DAW1 COLGALT2 SPOCK1 WIF1 CRACR2A ADAMTSL1 BMP5 PCDHAC2 TTC27 SATB1 TBXAS1 ABCA4 TRPM2 GALNT17 FOXN1 SCUBE1 FRY SHTN1 STOX2 FRMD4B PADI3 FNDC3A MLIP SRC MYRFL FBXL18 POPDC1 MAP3K5 GPC6 MRTFB TRRAP TNR ADGRV1 SEMA5A CPAP CACHD1 METTL6 DRC11 ME3 XYLT2 DSCAM SASH1 LAPTM4A GRIP1 ITGBL1 TTLL12 WNT7B DNM3 XKR6 SH3BP4 PRIM2 GRID2IP CPO RBKS FRS2 ZNF827 TNRC6B CYP39A1 TECPR1 STRADB IFT88 ST6GALNAC5 SMARCA4 GRM8 PAX5 B4GALNT3 NUP98 RAP1GDS1 SDK1 CPXM2 HACL1 CCT6B CCNA1 FUT8 SNX9 IVNS1ABP GRM1 CCDC77 GUSB FAM53B CPNE2 STAT5A EPX PDE6A HHAT GPT2 FER1L6 FBXO34 CDC14A ADAMTS9 PCDHGA4 VTI1A PPP1R12A ADAMTS19 PLD5 GDF10 GRIA1 JPH4 CEP290 IQSEC3 SLCO2B1 TSPO ZNF644 RIC8B CSMD3 SWT1 SMNDC1 PLCD4 NLE1 KCNB2 SYT14 PMS2 OPCML PHACTR2 PLPP4 RFWD3 TNS3 PIERCE2 TMEFF1 CHST11 DGKI CNTN5 KCNH1 TAOK2 IL6 RCOR3 RGS7 GNS KHDRBS2 MAGI2 ELL2 EML1 ASL ACOXL MTUS2 PRKCE WDR3 PRKAG2 PKN2 CMBL ARHGAP8 TSPEAR TM7SF3 GRIA2 ATP1A4 OR4D1 TSEN15 KLHL29 GRB10 RB1 RAB32 PCDH9 NWD2 LIN7A RGL1 BAIAP2L1 GLG1 UQCRB HIPK2 EYA4 SOX5 SLFN14 FTO KCNS3 C8orf76 CPSF3 HNF1B STK3 LRRC8C WDFY2 ITFG1 ACSS3 PTGER3 CHCHD6 ATG2B NEB ZNF704 NETO2 ETFDH TCP11L2 GPR26 STPG2 SLC22A4 NCF2 NAV3 RIPK4 DOCK9 PROC RAB5A ZC3HAV1 BRINP3 LRRC4C ESRRG GRAMD2B NECTIN4 INPP4B ZMIZ1 RFX4 MSANTD3 PKD1L2 FARP1 RSPO4 VWF DLGAP2 DLG2 HNF4A ASAP2 ZC3H7B AGXT2 ASTN1 DNAJC15 TBC1D5 SYT1 TENM4 RPS6KA5 CCDC88C MAGI1 PREPL CHADL BLZF1 ZFAT TAF2 LIPT2 GALNT8 PRMT8
